Gene lists read by software from the paper's tables and supplementary files (Rummagene). Names were converted to human gene symbols, whatever the organism studied; row order is not kept.

Genes (28): AREG, BCL6, BIRC5, CCNA2, CCND3, CCNE1, CDKN1A, CDKN2C, CEBPA, EGFR, FGFR3, GADD45A, IGFBP3, IL6, IRF1, KMT2A, MET, MTA1, MYBL2, MYC, PIK3CA, PPARG, RRM1, SIAH1, TGFA, TNFRSF10B, TOP2A, TYMS
Column: can-8-459.pdf-2-Unnamed_1

Genes (7): AREG, CCN2, FGF2, L1CAM, LAMB1, PLAUR, SERPINE1
Column: can-8-459.pdf-3-CAV1

Genes (12): EPS8, ETV1, FGFR1, GADD45A, GRB7, IFNGR1, IGFBP3, MCL1, NQO1, PIK3CA, PTPRG, YES1
Column: can-8-459.pdf-4-Unnamed_0

Genes (10): E2F1, ETV1, JUN, MYB, MYBL2, PML, PTEN, RARA, REL, TGFBR3
Column: can-8-459.pdf-6-CCNE1

Paper: PMC4154947
